Paper: PMC5636791
Source: Rummagene, which extracts columns of genes from supplementary tables. Genes are given as human symbols even where the study used another organism, and not in the table's order.

Column: 41467_2017_866_MOESM2_ESM.xls-UP_in_UVC_only-symbol
Caption: To investigate the transcriptional dysregulation caused by the BAZ**1**  Supplementary Data 1
Genes (246): FBXO16, ZNF385A, FRMD6, FZD1, BMF, GYS2, SAMD4A, ATP8B4, IFITM1, DNAJC22, PCDHGA1, FOSL2, LUM, ECM1, KLF10, PCED1B, OR51I2, ABCA5, DMKN, CSPG5, SNCG, THAP2, TLR4, PHYH, SPRED2, FAM171A2, CALHM5, TMEM50B, CD14, MAMLD1, RNASE4, NOTUM, TMEM139, SLFN13, SERPINI1, SAMD9, P2RY6, RAB36, TLX3, MAGEA12, TRAPPC6B, INSYN1, DES, CD53, NGFR, GALNT6, KLF6, CCBE1, GEM, MOXD1, CFAP263, GREB1, SMPD1, C1orf116, LGALS2, SRRM3, CREB3L1, MAMDC2, CRABP2, FGF1, MUC12, AKR1E2, SPEF2, NEBL, CPED1, FST, CHST11, FSIP1, KCNQ1, FRAT1, VWCE, HOXC4, ARPIN, DCST1, STX1B, H1-0, CCN2, RCAN1, COL5A2, FAM78A, CATSPERZ, EXOC3L4, FAM174B, RETREG1, EMILIN1, AKT3, TSNARE1, DKK1, PCDHB15, LYNX1, TMEM45A, NAV3, TMEM255B, TMEM8B, LACC1, RNF19A, ITGA5, TCN2, CCDC80, ODAD3, KLHL24, FOXO3, FGF11, CASTOR1, MDK, C20orf96, REPS2, TSPAN11, TRANK1, IL24, KCND1, SCN2A, TNFSF4, SNPH, OPTN, IFI27, IRF2BPL, MLC1, CCN1, PCDHB13, ACTBL2, REEP1, BBC3, FAM229B, MVB12B, KIF21B, OAS3, CFI, EMP1, GRPR, TLR1, CLEC2L, FN1, ARID3A, ACADSB, TGFB2, FMN1, BANK1, PSCA, NPAS4, AGT, LOC389831, ZC2HC1A, SAMD9L, IPMK, MYADM, CD9, ACTL8, DECR1, TENT5B, ZNF772, NRP1, COPZ2, PRKCH, INAFM1, H3C3, SLC16A13, APLF, DKK3, MTUS2, FAR2, HMCN1, ACBD7, TMEM151A, ATP1A3, PLAT, HTR7, YPEL5, BST1, ETS1, SYTL5, THBS1, CADM2, RP1L1, COL6A2, PHLDA1, EEPD1, GPR153, YBX2, INCA1, GATM, SMIM11, LHFPL6, EDNRA, REC114, C10orf67, MPZ, PRR15, BHLHE40, HACD4, CAPN5, GRAMD2B, TCF7L1, MPP4, PIGP, C2CD4C, CHPF, FGD3, TSPAN13, AREG, TRIB1, MT1X, AUTS2, AMIGO2, INSIG1, MPZL3, ZNF713, DUSP6, VSIG10, EBI3, RBM47, APLP1, PDGFC, ZNF311, GHR, EVI5L, ADAMTS5, AQP3, PECAM1, IL7R, CLCNKB, MYRF, PLCL2, PCDH12, FAM228B, IL6, EVA1C, CEMIP2, WNT11, EMB, SPAG1, TRPM4, OR52D1, PGPEP1, PNCK, CSAG1, RIBC2, IL1R1, KRT86, SNAI2, OTOA, GXYLT2, IL17D, P2RX6, SYNGR1, CAMKV

Column: 41467_2017_866_MOESM2_ESM.xls-UP_in_UVC_and_control-symbol
Caption: To investigate the transcriptional dysregulation caused by the BAZ**1**  Supplementary Data 1
Genes (524): FHOD3, PTPRG, RXFP2, PCDHB16, LOXL1, ZNF718, DISC1, MGLL, TRPV4, CPEB1, SERINC2, CCDC80, NIM1K, PCDHGA6, TRIM15, NKX3-1, HTRA3, IRAK2, NLRP11, FAM169A, KCNJ15, NIPAL2, TENM2, ZNF704, CARD10, HOMER2, MATN2, PCDHGA12, ATL1, PCDHGC5, ANPEP, DACT3, RYR2, IGSF10, ZNF605, SYT7, ANK3, RBM20, TMPRSS3, MMP9, MAML2, RAB3C, PCDHGB5, FOXD1, UPK3B, ZNF506, KCNK6, PCDHGA3, KLHL22, DNAAF11, MPZL2, ANKRD1, CHRM4, TMEM92, PCDHGB4, SSC5D, TENM1, SLC22A15, ZNF177, PTK2B, BACE1, SERTAD4, LOC102724428, FBXO27, NOVA2, ZNF528, GNMT, CHST2, ZNF253, MALL, NUDT8, TEX15, TMC6, STAP2, SLC12A7, TP63, TP53I11, SERPINB7, MAP3K7CL, PPP1R3F, SVOPL, KATNAL2, FIBCD1, PTK6, HSF2BP, FRMD4A, GPR62, SASH1, ASS1, ULK2, LMCD1, ANK1, MELTF, SEMA5A, FCGRT, ZNF362, PCDHGB7, KRCC1, PCDHGC3, PODNL1, SYT13, DISP2, TIAM1, ITGA2, MFNG, TNNT1, GDF15, GPR87, KCNN4, LAG3, ALPK2, ACSF2, RTN2, SCG5, CDS1, PLXNB3, ORAI3, PDGFB, FMN2, DUSP4, TMEM37, P2RY2, ZC3H6, GBGT1, LAMA1, GGT1, PINK1, TM4SF5, ABTB1, RSPH3, MAGED1, HS3ST3A1, TGM2, CD163L1, IFIT1, SLC37A1, ZNF846, IFT27, VIPR1, IGF1, MAP3K10, OR51B5, MYLK, FNDC10, CDKN1A, ABCG1, PCDHGA7, ZNF736, SYPL2, CD70, EREG, DTX4, ANO2, LRRC2, TP53I3, ESPN, TPPP3, MMP12, KRT8, CDH5, DLX3, WSCD1, SH3GL3, PLEKHA4, HERC6, ZG16B, EGF, FCMR, CXCL16, HS3ST3B1, BDKRB2, CACNG5, LGR6, TNS4, FOLR1, MATK, DSP, PTGES, FAM133A, APOBEC3B, SLCO2A1, IGSF9, ZNF140, GPR183, LRRC15, CLDN4, PLPP4, STXBP6, GABRG1, TLCD2, VSIG10L, OASL, MATN3, BCL7A, MYZAP, PDE1A, HIVEP3, TGFBR3L, LMLN, TINCR, SGIP1, HMGA2, ADGRL1, NTN4, SPIRE2, CD59, KCNK5, CTNNBIP1, ADGRG2, ARHGAP31, PDZD2, NT5E, ISLR2, FILIP1, STYXL1, PCDHGC4, MGP, CCK, IRAG1, COL8A2, GALNT16, TFAP2C, ZDHHC11B, MST1R, SDR42E1, GJB3, CALY, CES3, B4GALNT3, CD177, GIPR, UNC13A, TLCD3B, ESAM, PCDHB8, WWOX, CSDC2, MAST4, CARD6, COL2A1, KLHL30, PRRG4, EPGN, TH, MANSC1, GPR85, HHIPL1, KRT81, TMEM63C, MFGE8, DCN, GFY, PCDHGA5, MYO15B, TM4SF19, PCDHGA4, IDH2, DMTN, SEMA7A, OR51B4, TNS2, SPTLC3, C6orf132, SLITRK6, TMEM25, LPAR5, C14orf132, ACTG2, MRAS, TMOD2, FBXO2, CBR3, MSRA, MR1, ZNF91, OR51I1, ZBED2, CPA3, AIF1L, STING1, MED12L, HECW1, ARRDC4, SHC4, KCNAB2, RNF182, PDZD4, PAEP, SYNE3, DMBT1, ELOVL2, PRDM1, ICAM1, PLAC1, MICAL2, CDA, PTPRU, C1QTNF2, ZNF69, DNAAF3, CADM4, STRA6, CDK18, ST8SIA4, CCDC40, PCDHGB2, TBX2, GREM1, PEAR1, DHRS2, ANO9, SAT1, LCP1, GDPD3, EDA2R, TRIM29, ZNF185, FAAH2, GDA, KIAA1549L, C21orf58, XYLT1, NPAS1, TSPOAP1, ATP6V0A4, CACNA1G, CD83, CHN2, MT1E, PCDHGA2, C11orf91, ITGB2, RRAGD, LMTK3, PCDHGA9, BACE2, KIAA0513, TINAGL1, ITGB3, MID2, BBOF1, CNTN5, PCDH1, NPTX1, MCF2, ACSL1, F8, TPPP, DOK7, OSBP2, B3GNT5, ANTXR2, C5AR2, GPR4, RORA, FAP, CSPG4, RASD1, SDC3, VEPH1, LTBP2, NRG1, COL5A3, PCDHGA11, PSORS1C1, TNFRSF14, MYEOV, CDKN2D, ZFP90, SCN1B, CHST7, PDE2A, OLR1, TMEM145, RIPK4, CLIP2, EGR2, HAPLN3, RNF43, DMRT1, MGMT, EBF1, INSR, RAC2, PLBD1, CARD11, APOL6, KBTBD11, ROS1, GRIN2D, LXN, CNIH2, HTR6, VASH1, LAMP3, NPTXR, AQP1, GDPD5, IL21R, CASP1, CD24, ZNF85, MYO5A, NMRK1, IGFL1, CDC42EP5, EPHX4, SLC17A7, HHAT, PCDHGB6, SERPINE1, CD33, DDX60, C1QTNF6, CTSS, PIK3IP1, COX6B2, VSIR, ADAMTS7, DGKG, VAMP8, ZNF114, PTPRR, COL6A1, MYORG, FBXO43, MME, PDPN, PRICKLE2, AZIN2, KALRN, MCOLN3, PKIG, CDCP1, TRIML2, PTPRE, ISG15, RAB43, C1QTNF1, COLGALT2, SHANK3, TMEM198, CYP1A1, CPE, STARD8, IFIT2, TRPV3, PCDHGB3, CPVL, ALS2CL, TNFAIP3, MCF2L2, ABLIM2, LIPH, GPRC5C, BEND7, HBE1, PTPRB, PPP1R3B, TNFSF15, TVP23C-CDRT4, LOXL4, PTP4A3, SPINT2, MAGEA11, HOXC11, SLC1A3, AFAP1L2, JPH3, ARHGDIB, DOCK3, SEMA6B, NRGN, PCDHGB1, SLC9A3, CPZ, KCNU1, MX1, JPH2, CNN1, NXPH4, ZNF585B, PDX1, PLEKHA6, PCDHGA10, MBLAC1, UTS2, WFDC1, PLEKHA7, SLC2A3, NATD1, PYCARD, MMP15, AOX1, ABCA1, INAVA, H2AJ, PAGE1, RASGEF1B, ZNF395, APBB1IP, PCDHGA8, TGFA, ADGRB1, SLC52A3, AMPD3, BDKRB1, SUSD2, ALDH6A1, NAP1L2, ZNF559-ZNF177, MOB3B, MEIS3, AFF3, HERC5, ZNF585A, ADD2, GPSM3, DAPK2, GPNMB, YPEL3, SMIM24, IL32, ACSM4

Column: 41467_2017_866_MOESM2_ESM.xls-UP_in_control_only-symbol
Caption: To investigate the transcriptional dysregulation caused by the BAZ**1**  Supplementary Data 1
Genes (195): MYO5C, TNNC1, BICDL1, CABLES2, TRIM10, LHPP, NKPD1, SLC49A3, CAMK2N2, TNFAIP2, APOLD1, RAPGEF3, PAPLN, GRB7, KRT9, FZD9, LAMB2, FZD10, ALPK3, SYTL2, ACOT4, MMP25, FBXO6, PPL, H2BC5, LRRTM3, CD4, INSYN2A, CAND2, EVA1A, TRIM22, SACK1A, TLE2, TNIP3, ZNF879, MMRN2, INHA, ISG20, BMP8B, ROBO2, KRT34, STEAP4, HDAC11, GDF1, SLC12A5, CPXM1, PNPLA7, C2CD4D, SH3BGR, CCDC9B, TSPAN10, CXCR5, SLC25A45, TMEM125, ADORA1, KCNMB1, ARHGEF5, PNLDC1, MACROD2, JHY, A1BG, ADAM8, RIN3, MROH5, C20orf204, CORO1A, ZNF726, CALCRL, LTB4R, H2AC11, KLRG2, FAM167A, LTB4R2, PDE1C, RTL5, ZNF268, CDSN, TK2, MDFI, SLC35E2B, FNDC5, MAPK13, RBP5, NLGN1, S1PR1, MORC4, MUC16, VIL1, EPHX2, STON1, SAMD14, SLC4A4, KCNMB4, CACNG6, SOCS1, RORC, ZDHHC11, PIWIL4, XKR3, RBP1, PINLYP, COL11A1, ELF3, CDRT4, PPP1R13B, SNX10, ANO1, MAFB, CHD5, TCN1, ITGA11, CFAP45, LOC100653049, HAP1, FAM117A, PFKFB4, PRSS36, B3GNT7, TCAF2, S100A14, RAET1L, GRM1, GAD1, ADORA2A, GSDMB, IER3, CCNA1, KREMEN2, CCNO, ISLR, CALB1, WNT5B, ADIRF, GJB5, CRIP1, TXNIP, CEP19, USP2, SOX18, APOBEC3C, ZNF433, ARHGAP6, LSR, KIT, PSG1, PDCD1, SECTM1, ARC, SLC25A34, TEK, MEAK7, SNTG1, STYK1, ALPP, KRT19, CFAP251, ZNF521, MSH4, POFUT2, UBA7, TMEM156, IFIT3, SORL1, CASP10, S100A16, CNFN, STOX1, HES2, VTN, IGFBPL1, COMP, RASGRP2, KLHL38, ANKRD36C, SV2B, AK5, DCHS1, CBLN3, MDGA1, CEMIP, NEURL1B, OTUD1, CYSRT1, SLC15A2, LMNTD2, STOML1, KCNH4, CERS1, DENND6B, KLHL3, SCAMP5, TNFRSF10C, COL11A2, FRMD3, NRP2

Column: 41467_2017_866_MOESM2_ESM.xls-DOWN_in_UVC_only-symbol
Caption: To investigate the transcriptional dysregulation caused by the BAZ**1**  Supplementary Data 1
Genes (101): SMPD3, CHRNG, LHX4, RAC3, CYP27C1, NAALAD2, PARP12, FAM229A, SPEG, PROZ, HYKK, TRIM17, RASGRF2, NR4A2, KLHL31, LEAP2, RFX3, PPP1R9A, LINGO2, TUBA4B, RNF133, PHACTR1, ARTN, ADAMTSL4, FGFBP1, ELMO3, FNDC9, FLACC1, NBPF12, CCDC57, EID3, GPR39, CYP2D7, CD247, DLK2, HOXA3, SCLY, C1orf21, STARD5, TLCD1, TSACC, ADGRL2, NBPF14, DCAF4L1, KCNV2, AMTN, SPINK13, NR6A1, DTYMK, PRDM6, ITGB1BP2, HES7, METTL8, ENO4, TEX19, LRRTM2, ALPI, MFSD2A, LSMEM1, RAB3A, IGFN1, KCNRG, LRP1B, UBE2F, S1PR3, SLC47A2, PLEKHG1, TYMP, VEGFD, NPFF, ZNF483, FSD1, ZNF692, FSIP2, BNIPL, OVCH1, NEB, GLRX2, CA9, CHDH, SMIM5, LRRC37A2, C5orf46, GCGR, ALDH3A1, ZNF709, TBX19, KIAA1328, H2AC20, NBEAL2, RAB40A, DPYSL4, RBFA, MNMIP1, CAPN10, TRIM46, AQP11, TBC1D30, KNDC1, GARNL3, C9orf153

Column: 41467_2017_866_MOESM2_ESM.xls-DOWN_in_UVC_and_control-symbol
Caption: To investigate the transcriptional dysregulation caused by the BAZ**1**  Supplementary Data 1
Genes (146): USP40, CDH12, FAM163A, GABRB2, FGFR4, MOCOS, GREM2, ZNF804A, CACNB2, NEU4, FIGN, SV2C, SCG2, COL18A1, MAPT, CADPS2, FAM124A, SLC10A4, NRG2, MUC13, ELN, PRKCB, AOC1, ADGRD1, PCDH17, RADX, RSPO3, KCTD16, GRB14, HMOX1, KCNG3, AMOT, CTHRC1, FOXE1, SCN3A, SULT1E1, IGFBP5, BCAN, KCNJ3, ITGA4, ALPL, EMILIN2, TWIST2, SH3GL2, CDH7, PLAAT1, PPFIBP2, FAM78B, SPINK5, NPL, COA6, DCHS2, PRSS56, PTPRD, TMEM176B, LHX6, CYFIP2, CES4A, NMNAT2, SERTM1, WDR17, RHBDL3, ATP8A1, ALDH1A2, CLYBL, NRXN3, SOX6, PGF, TCF4, SPOCK2, CAPN6, PTPRZ1, SCN1A, ELP2, KLHL4, SLC39A6, KANK4, MXRA5, CCND2, GAP43, EPHA4, POLR3G, IL31RA, ESRRG, NPNT, PLAG1, TMEM176A, VIPR2, PRRX1, DSC2, RGS16, SH3RF3, TMEM200C, PTPRN, GPR155, PCSK2, KHDRBS3, ANOS1, DLG2, CD274, SLC24A3, THBD, STK32A, BGN, GPX7, KCNN2, RGCC, TOGARAM2, EDN2, JCAD, CDH6, LRRTM4, EPHA3, PPP2R2C, C1orf53, ACTA2, MAP10, KIRREL3, OLFM2, NELL2, GALNT13, ERBB4, MT1A, EPB41L3, PTN, F10, SCN9A, GRIP1, ETNPPL, TNS1, LPAR3, ZNF516, ANK2, F2RL2, SP6, SAMD5, SYT11, HPSE2, ERVMER34-1, MEGF6, FIBIN, MYH10, TERT, TUBB4A, LYPD1, ZKSCAN7

Column: 41467_2017_866_MOESM2_ESM.xls-DOWN_in_control_only-symbol
Caption: To investigate the transcriptional dysregulation caused by the BAZ**1**  Supplementary Data 1
Genes (54): TMTC2, RNF144B, ERO1B, OSR2, NOG, MARK1, CNTN1, SERTM2, KLHL23, TYRP1, IMPACT, LGR5, TSPAN7, RPRM, GPR63, IRAK3, KCNH2, SEMA3D, PARM1, SHF, CYP1B1, ANKRD29, ACKR3, CERKL, ANO7, DIRAS3, LYPD6B, USH1C, SALL2, OTOG, LIPG, PHOSPHO2, PGCKA1, ADRA1B, ABI3BP, CHD1, NALF1, PPP2R2B, YOD1, TDRP, C4BPA, GAREM1, CHCHD7, POSTN, LGALS13, SLC27A6, PHOSPHO2-KLHL23, C12orf56, ANKRD33B, PLCL1, SALL1, HS6ST3, ALKAL2, CCDC85A
